Gene lists read by software from the paper's tables and supplementary files (Rummagene). Names were converted to human gene symbols, whatever the organism studied; row order is not kept.

Genes (36): ABCB1 CD19 CD274 CD28 CD33 CD34 CD38 CD44 CD47 CD52 CD80 CD83 CD86 CD93 CD96 CD99 CLEC12A CSF1R CSF2RB CSF3R CXCR4 DPP4 FLT3 HAVCR2 IGF1R IL3RA KDR KIT MPL MRC1 NGFR PDCD1 PDCD1LG2 PROM1 PTPRC THY1
Column: AJH-98-770-s001.docx-0-CD

Genes (32): ABCB1 CD274 CD28 CD33 CD44 CD47 CD52 CD80 CD83 CD86 CD93 CD96 CD99 CLEC12A CSF1R CSF2RB CSF3R CXCR4 DPP4 FLT3 HAVCR2 IGF1R IL3RA KDR KIT MPL MRC1 NGFR PDCD1 PDCD1LG2 PROM1 THY1
Column: AJH-98-770-s001.docx-5-CD; AJH-98-770-s001.docx-6-CD; AJH-98-770-s001.docx-6-Expression_of_cell_surface_antigens_on_CD34_CD38_stem_cells; AJH-98-770-s001.docx-7-CD; AJH-98-770-s001.docx-8-CD

Paper: PMC10952374
